Paper: PMC10897887
Gene lists read by software from the paper's tables and supplementary files (Rummagene). Names were converted to human gene symbols, whatever the organism studied; row order is not kept.

Column: msae021.nxml-Table_2-Gene
Genes (5): NHS KCNQ5 KCNK6 KLF5 KCNJ2
